Gene lists read by software from the paper's tables and supplementary files (Rummagene). Names were converted to human gene symbols, whatever the organism studied; row order is not kept.

Genes (357): CCL22 CDCP2 CCL18 GPR15 GHRH KLK9 IFNA8 F12 VDAC3 LTA PCDH12 TRAF5 SGCZ PITPNM2 PGC GNRH2 MT4 NTF3 S100P ARHGAP9 CD1C PRSS50 ARPP21 ATP6V1G3 MRGPRX3 FCRL4 SUN5 KLF1 IL10RA CSRNP2 KRT6C NDUFAF2 CALML4 TDRD5 AVP NFE2 SPAM1 SRD5A1 ART3 TCL1A ATAD3C LY86 LONRF2 BRD7 MARCHF3 ISM2 ELOVL1 GPR21 INF2 GUCY1A1 AZU1 ASAH2 PPEF2 IL1R2 PDE1A MGAT5 PDYN C1QC FBXL22 LGALS3BP SLC17A3 RGPD5 PGLYRP2 SLC5A8 LPO TINAG MS4A7 SLPI CSF3R ADGRF5 FN3K GNLY GBP1 LSP1 ZPBP2 ZBED2 CD86 NEK3 RFLNA KCNMB3 BLK CYP1A2 TSSK2 GSTA3 PPP6C VTCN1 ATP4A TAL2 DIRAS3 KCTD17 SPAG11B CHST15 PDILT IFNGR2 PTPN20 ADGRG3 KLRD1 PTPRO PRG3 FAR2 SETD4 CRHBP LILRA4 TRPM2 LYZL2 PTPRS SHOC2 FERMT3 METAP1 ARID3A STMN1 MGMT SLC67A1 SEMA3B HBZ KCNQ1 ADTRP FGR CD163 GRM8 RB1 APOBEC3H CTSG CCDC198 ANGPTL6 KCNN4 TAAR5 CD226 PNPLA2 TMPRSS9 POLR2G FOLR3 NKG7 TFR2 LGALS14 CRTAM CLDN5 GIPR KRT16 CBY2 ALB SERPINA3 HGFAC NCF1 VPREB3 ADGRG7 CD19 PBOV1 PAX4 SIT1 IER2 CSMD1 GNS RASIP1 DEFA1 FCN1 PRH2 SURF2 PCDHB6 HCAR3 LAPTM5 C19orf33 SPIC APBA2 IL37 ACY3 ELANE CCL5 RNF217 SLC36A2 FIGNL1 COL9A1 CLCNKA NXNL1 KRTAP4-4 SLC4A4 RGS14 DYRK4 OSBPL5 TNFRSF17 PABPC3 DHODH TARBP1 TIGIT IL19 SLC30A8 RNF186 GABRA5 CD1D PMP2 AIM2 CCL14 C5AR2 SLC12A1 SEMG2 IL25 ST6GALNAC1 EPN3 KRTAP13-3 UCN2 SYT8 C11orf16 BPIFA3 UBD NLRP14 CX3CR1 ARIH2 LMO2 ANGPT4 FXYD1 DEFB105A KCNK18 MS4A6A CD72 NLRP3 GSDMC CDH17 MR1 ZBTB7B IGLL1 FUT7 NOXA1 IL9 MTCL2 HYI RUNX3 CCIN TSSK1B LPIN2 TNFRSF13B HIPK3 TNP1 RHO TRIM29 RFPL3 PTCRA MS4A3 HTR3D KRT1 PLCB2 LCN6 PNLIPRP2 AKR1C2 SERPINA10 IL10 CHRNA5 ITGAL UBE4A PPARGC1B SPINK5 SYCP1 CPNE6 PRSS1 OR2C3 PCDHB16 PCP4 SPOCK2 AIF1 HP LRRC74A CD27 ASB10 POU2AF1 NLRP10 XDH CGREF1 SETD2 LAT2 HSPA12B ELOVL3 H2BC12L KCNE1 CD80 GRAP2 TSC1 NAPSA PRDM11 BIN2 LBR PRTN3 CTLA4 INMT SFTPB TAS2R1 MSR1 IPCEF1 ATP6V0D2 CASQ2 REG3G SLC24A5 POR PHF20 EPB42 FGD2 SH3BP5 BPIFA1 DAND5 EML3 IFNG CTSE FYB1 SLC37A1 PRSS55 ADAM21 PIP SOD3 BCL2 EPPIN SERPINA4 CLEC4C PSTPIP1 ZNF541 CHML CPM RNASE3 DEFB1 S100A3 AQP7 ELOF1 DHX33 ENTPD4 CST5 DNAJC15 PRKG2 TYRP1 SNX8 GP9 SLA2 CFHR2 HLA-DOB TNFSF12-TNFSF13 TRPM8 ITGB1BP1 REG1B HIVEP2 GPR55 CCL20 PRF1 STAP1 GSG1 SERPINB12 SLAMF7 GALNT3 SCGB2A1 KCNA10 LMTK1 TSPOAP1 IRF7 LIMD1 ALPK1 CLEC2D CSNK1G2 CYP2D6 DSG4 KRTAP15-1 RAD9B SLC45A1
Column: supp_gkr685_nar-01129-x-2011-File014.xls-ST10-Unnamed_1
Caption: Supplementary Data

Genes (646): ARHGAP30 ADGRG3 RB1 GAMT EML3 TMC8 ATAD3C AKR1C2 CYP1A2 CRHBP TRIM29 HGFAC KRT31 TCP11 LYZ SP140 ASAH2 FIGNL1 ATP6V0D2 ANGPT4 CD27 CCL4 PNPLA2 RPH3AL C11orf16 TAS2R1 ANGPTL6 CPNE6 CD101 PPAN RHO ISM2 PILRA CST7 SPAM1 PPEF2 EPN3 PGC AIM2 VAV1 OR2B6 LAT MRGPRX2 PRKG2 CD163 OSM PARVG LCK GCSAML PIK3CD IFNGR2 NTF3 LCP2 TMPRSS9 CASP8 TIGIT CTSE CIB3 TRIM40 SPI1 PNOC PPARGC1B TNFRSF17 ALB TBC1D10C MS4A1 ZCRB1 SH2D2A BPIFA1 PRH2 SKAP1 PMP2 BLK SPIC VPREB3 CD300E TSSK2 ADAMTS13 HYI PDE1A SPN REG3A EBI3 SEMA3B CEBPE TSSK1B PTPN20 SLC45A1 CLDN16 P2RY11 ADTRP LCP1 PHF20 HK2 HP PTCRA TAAR5 HIVEP2 LILRA1 MTCL2 CFHR5 MYF5 P2RY13 GK2 CD37 LY86 SLC67A1 RUNX3 SYCP1 SH2D3C CSNK1G2 GALNT3 GPR84 SPINK5 TRAF5 NKG7 FXYD1 FCN1 CCL18 KRT1 ZBTB32 PCDH12 VSTM1 GNRH2 PRDM11 LTB4R QRFP CLDN5 DAND5 CBFA2T3 HTR3D LTA LPIN2 KRT82 GNGT2 SLC17A3 SETD2 CIMIP1 CSTA INS PLEK FOLR3 TIPE2 KLHL6 CASQ2 NCF1 AQP12A FUT3 CHRNE ARID3A IL1R2 SH3BP5 LONRF2 ALPK1 DGKA LAT2 ICAM3 SETD4 SFTPD AQP7 CD1B TREML2 NLRP3 ARIH2 CDSN TXK ST6GALNAC1 TBATA S1PR4 CST6 APOBEC3H ARPP21 KRT6C KRTAP13-3 FN3K DEGS1 IL10RA KRTAP11-1 WIPF1 LCE3A INF2 IL37 CSF2 FCGR1A OR2C3 IL10 PCDHB6 BIN2 PAX4 TSPOAP1 STAP1 FYB1 IGLL1 GP9 BRD7 PTPN22 TRPM8 MYL4 CLEC4C CCR8 TRPM2 CCDC198 CTLA4 ATP6V1G3 GIPR GBP1 FGD2 IL27 CD6 CD93 MSR1 RNASE3 TTC13 KRTAP4-4 NDUFAF2 PITPNM2 TNP1 PECAM1 KCNE1 S100A10 LST1 TAP1 FCRL3 TFR2 CA9 JAML LGALS14 MS4A4A CD1A EPB42 ADA LAPTM5 DEFB1 LGALS7 SLC16A8 LIMD1 CHRNA5 DNAJC15 GPR132 SELPLG ADGRG7 KCNN4 CD1C TAGAP IPCEF1 SLC37A1 SHOC2 ITGB2 AIF1 GUCY1A1 LY9 CD84 TYRP1 SERPINA4 RAB5IF LSP1 CYTIP CPM ZIM2 C1QC KLK5 ZBTB7B H2BC12L TNFRSF9 GHDC NLRP10 GPR15 FGR DAPP1 SOD3 CXCR6 PDILT PCED1B IFNA8 RNF186 ARHGAP25 MS4A7 IGF2 ALOX5AP TRAF1 OR12D2 GNS SLC12A1 TPTE BST2 PTPRS SERPINA3 PPP6C MS4A3 CD79A MS4A6A SLC24A5 ASB10 CTSW CD48 PSCA SFTPB PRSS1 CSF3R CARD8 LBR PRSS50 BTNL2 TLR9 VDAC3 BPIFB3 FFAR2 KLRD1 GPR171 FCRL4 RFPL3 SLC4A4 KCNK18 PRG3 HLA-DMA RGS1 GNLY TAL2 AOAH CD247 ZBED2 EPPIN CD28 APOA5 DHODH SERPINA10 RFFL CX3CR1 TREML1 CD300C CCL22 CST5 GHRH PTPRCAP SGCZ LIMS1 CIDEB ELANE SULT1B1 S100P P2RX1 B3GNT3 STMN1 DNASE1L3 PIK3CG IL25 CTSG COL9A1 CD72 NCF2 CRTAM PSTPIP1 PLCB2 BPIFA3 APBA3 CD19 EVI2B NLRP14 NFE2 CD1D PGLYRP2 DEFB105A LRIT1 DIRAS3 PSD4 OSBPL5 TYROBP ZPBP2 TCN1 KCNK17 FBXL22 KRTAP15-1 IL19 TCL1A GABRA5 DRC7 SURF2 CCL5 TSPAN32 CPA3 SH3TC1 ELOF1 EGFL7 ITGAL GDF2 CIITA RNF217 KRT16 SLPI LILRA4 MPHOSPH9 ADGRF5 FAR2 UBD MARCHF3 MPO SLC36A2 MRGPRX3 FFAR3 C5AR2 TNFSF12-TNFSF13 CD3G MKNK2 CD3E PLCZ1 MR1 SYT8 SNX8 C14orf93 GPR17 CHST15 ENTPD4 SRD5A1 TNNI3 REG3G GALNTL5 SPATC1 MGAT5 ZNF541 AFF3 LCN6 PRF1 PABPC3 NCF4 HIPK3 NCKAP1L DELE1 NEK3 TMEM59 TSC1 PCP4 SCGB2A1 CLDN15 PTAFR RNASE2 LMTK1 METAP1 XDH GRM8 GSDMC MFNG SLA2 IRF7 IL12RB2 PRSS55 SLAMF7 IZUMO2 AZU1 KCTD17 CCDC185 HBZ U2AF1L4 CLCNKA CCR6 DOK2 S100A4 CNGA3 IL21R STAB1 TRAF3IP3 ART3 SIGLEC9 UBE4A POU2AF1 POLR2G DNTT LRRC74A TLR1 SLC30A8 FCER1G BATF DENND2D IL18BP HLA-DOB IFNG FCGR3B CD86 AK8 SNX20 PXYLP1 ABI3 KCNMB3 LMO2 TDRD5 GRAP2 MGMT MGAT1 VNN2 CLEC2D FUT7 IL17RE KCNA10 ATP10A BRDT HCAR3 MT4 SPAG11B IER2 ITGB1BP1 GSG1 ROBO4 TNFRSF4 SUN5 PTPRO GPX2 BRCA2 TSPYL5 CFHR2 CSRNP2 RALGDS LGALS3BP OSCAR CHRNA6 DSG4 MARCHF1 KLF1 MC4R ADAM21 MPIG6B KCNQ1 FERMT3 REG1B PBOV1 PCDHB16 LYZL2 TINAG CDCP2 CDH17 WFDC1 OGFR AVP CD160 RGPD5 CD53 PLD4 ATP4A KSR1 TNFRSF13B SPTBN2 CCL20 CGREF1 PIP NXNL1 HPN NLRP12 UBASH3A CD300LF GMFG INMT SEMG2 LPO BCL2 C19orf33 CHML UCN2 CSMD1 CCL3L1 CBY2 SEPTIN1 GPR21 CRYBB1 IL1B CALML4 SERPINB12 RGS14 S100A5 GSTA3 GNA15 FOXI1 CLEC4A CYBC1 RASIP1 F12 DOK3 CYP2D6 CD52 CCIN VHL PRTN3 CD34 DOCK8 SIT1 ELOVL3 GPR55 PNLIPRP2 SPOCK2 SIRPB1 DYRK4 ARHGAP15 CD80 ADGRG5 BBLN PSMB8 LINGO2 CD33 NOXA1 AIP NAPSA S100A9 CD226 DEFA1 TMC6 GAS2L2 DHX33 EVL SLC5A8 CCL14 ITGAM MAP3K14 APOC2 CD79B VTCN1 S100A3 KLRG1 ARHGEF4 RAD9B HCAR2 KLK9 ARHGAP9 RFLNA ICOS ELOVL1 TRIM69 CASP10 CD5 PTPRC IL9 MOB3A FCRL2 C16orf54 TARBP1 HSPA12B SLAMF1 DCUN1D1 CLIC1 POR SLA LPXN FASLG ZNF683 PTPN7 PDYN TNF ECRG4 ACY3 APBA2
Column: supp_gkr685_nar-01129-x-2011-File014.xls-ST11-Unnamed_1
Caption: Supplementary Data

Genes (32): RSAD2 BTN3A3 ADIRF CCDC125 COL8A2 TF EIF4E TXNRD2 REM1 SLC22A16 MOS ZDHHC1 CLEC3B RHEB WFDC1 RAET1L PLAAT4 OASL CNNM4 LYPD5 ZP3 HSPBP1 ZFP3 CTSF DCDC2 ARAP1 VPS53 C3orf62 LEMD3 KCTD18 SYT11 S100A6
Column: supp_gkr685_nar-01129-x-2011-File012.xls-ST7_all-Unnamed_1
Caption: Supplementary Data

Genes (344): CPEB4 GABRR1 CAB39L LCE3A CCRL2 FERMT3 FGF1 NAT8 SSRP1 CCR6 SPTLC3 ZNF177 AIM2 IFI35 ZNF22 GDF5 VPS33A PGLYRP1 RNASE3 ANK2 FCMR TNFRSF14 PON3 DMBT1 POLR2D LAIR1 ABCC11 CASP2 SCO1 PKP4 TM4SF4 MPPED1 MGMT RD3 HCAR1 WDR47 GDF15 SULT1A1 EMCN KBTBD4 CCL8 SSTR5 GBP1 FAM107A SLCO4A1 ABLIM1 HTR2A C1orf52 CCL23 SLPI SLC19A1 RAB4A KRT72 FMOD TRIM40 TRPM2 TTC3 FAM78A EDARADD MTHFR SYNC DTL TDRD5 CBX7 FILIP1 CD96 SLC22A12 C1QTNF3 NHERF2 TNFSF13B BTN3A3 LYST SEC14L4 NLRP6 FUT1 GPC2 KLHL6 CATSPERT F2RL3 DMPK AGA LTC4S KCNAB2 PCK1 CRYGD IL22RA1 UCK1 EMP1 LRRN3 ICAM2 SNRPN ANKRD40CL TSGA13 GDF3 IGF1 SH2D3C UNC93A PIGC IL18BP RDH5 PSMD11 HSPB6 GGT1 NINJ2 CXCR2 TMEM71 TNFSF4 GSTP1 MAP4K1 HLA-DRA CIITA DEPP1 AKR1C3 APOL6 GBP3 SIRPB2 PCDHGA12 RFLNA NCOR2 CPT1B CD200R1 PABPC1 PRODH2 RNF2 ABCG1 ANGPTL2 PKP1 KCNC1 TMEM204 CST6 PAQR4 ZNF560 LAT2 FAM89A KLK10 GJA5 TSPYL5 BRD4 TACSTD2 QNG1 TCL1A SLAMF1 HROB GBP4 IL1B VNN1 GBP6 PLPP3 FKBP1B PRKAR2B OAS1 RNASE2 SEPTIN9 WFDC3 STAT5A LTF HNRNPF HPN GPR21 SP100 CTSF FAIM2 AQP9 APOBEC4 SLC43A3 NOD2 PRX CCDC185 MLC1 HCLS1 HSD17B13 SNN PHKG1 BTNL9 KLB INHBC KCNE4 KCNA1 MGP CDH5 CALHM2 MX2 GZMA LAIR2 CCK ZNF540 PAXX SLCO2B1 ZNF511 MCEMP1 AOC3 MBNL1 ASGR2 ZFP37 GATAD2B GRB2 GIMAP4 TSPAN16 OPCML RPL9 IFIT3 S100A8 CLEC2B ZNF107 LBP B3GALT2 SPATS1 FAP TRIM74 CLEC10A FBN3 ORM1 IL32 MMD PF4 COX7A1 MNS1 FUT3 CCDC125 TJAP1 SURF4 PPP1CA SLC23A1 MOS S100A6 EIF4E IL17RC PRAP1 ARAP1 RIN2 CYP2E1 SH2D2A LGALS1 ADGRE3 TLR4 ABCC1 HSPA2 SLC67A1 ARHGDIB CFB SGCD HLA-DPB1 CGAS SDS DES PDHX DHX58 LY96 GIMAP2 BHMT2 GOT2 AOC2 USP7 EDDM3B RGS14 GSTM5 CARD9 PUM3 NNMT ZNF541 ABCA3 CRISP2 LRRC17 ASCL2 CSRP1 PSTK CCDC47 H1-0 KRT17 TANK NUP58 SEC14L2 CFLAR CYTL1 MBD4 SLC5A1 TMEM59 PYCARD SCNN1D FAHD1 RHOT2 PSTPIP1 LY75 MRTFA PCDHA13 TM4SF5 ITGBL1 NIBAN3 SLC52A3 IZUMO2 CHI3L2 ADTRP OAS2 CHST13 MARCO SEMA6B ANK1 RLN2 CX3CL1 THEMIS2 KCNQ1 PARVG SLA2 SFTPD AGXT APOL1 EPHX1 MS4A7 SLC17A8 MYO1F XBP1 RUNX1 TNFSF12 GPR25 FHIT LEP ABCA6 FCGR2A TNFRSF1B CIMAP1C SERPINI1 SEMA3B ATG12 CSGALNACT1 QTRT1 LPA PHF13 CAVIN2 SELPLG HOXD10 SLC25A11 TMPRSS6 ISG20 EXOC6 MAB21L3 HPS3 PDE7B ACSM1 UCN3 NR3C1 TMEM109 CORO6 RHOD MYO16
Column: supp_gkr685_nar-01129-x-2011-File012.xls-ST7_more_than_one-Unnamed_1
Caption: Supplementary Data

Genes (236): RAET1L SERPINI1 DEPP1 GARRE1 CCDC125 TNFSF12 VPS33A SSRP1 HMGN1 PAQR4 TJAP1 MUC5B SCO1 FMOD SLC5A1 HLA-DRA AIM2 ANKRD40CL IFI35 TNFSF13B CLEC10A HTR2A TNFSF4 COL8A2 KRT17 KCNE4 ABCC1 CLEC2B APOL1 TANK CLEC3B EMP1 SURF4 MOS SYT11 B3GALT2 MGP LYPD5 RGPD5 HPS3 ACKR1 ACSM1 ADTRP CD96 TMPRSS15 IFIT3 CFB SLCO4A1 PON3 OAS1 AGXT PRAP1 VNN1 PYCARD CCL23 CPT1B PLAAT4 PABPC1 C1QC NHERF2 ZP3 CALHM2 KBTBD4 KCNQ1 CASP1 CCR6 FBN3 BTN3A3 H1-0 EHF CAVIN2 SFTPD QTRT1 CTSF C3orf62 PAXX PPP1CA CAB39L WFDC3 CIMAP1C AKR1C3 ELANE REM1 IZUMO2 SEMA3B ABCA6 LAT2 NOSIP CDH5 HNRNPF APOBEC4 AGA KCTD18 HSPBP1 ADIRF RDH5 ANK1 SLC43A3 ARAP1 SEC14L4 MNS1 RHEB MRTFA ATG12 NAT8 CST6 PIGC GUCY2C IL17RC IGF2 CYTL1 PHF13 FAHD1 CCT6A DTL PCK1 LIME1 CD200R1 ISG20 RNF2 IL22RA1 ZDHHC1 FCGBP MTHFR GP2 XBP1 ZFP3 SERPINA10 RHOD MMD CACNG5 FAM89A SPTLC3 CORO6 PUM3 BCO2 PSMD11 DCAKD ISG20L2 EPHX1 HLA-DPB1 MBNL1 SLC52A3 WFDC1 ABCG1 IL1B UCN3 THEMIS2 SP100 RLN2 SULT1A1 FHIT AGR2 KLK10 CGAS S100A6 ST6GALNAC1 CNNM4 LEMD3 TXNRD2 IL32 RPL9 ASCL2 EIF4E WDR47 PADI4 NOD2 GRB2 TLR4 BTNL9 GDF15 TTC3 NEURL3 LY75 SLC25A11 TNFRSF14 SLC22A16 GGT1 SLCO2B1 SLC23A1 SYNC MPPED1 VPS53 TM4SF1 MX2 TNFRSF1B DMPK OASL TRIM69 SMCO4 TM4SF4 AQP8 DMBT1 SLC22A12 SCNN1D PRODH2 FUT3 SLC17A8 PGPEP1 CCRL2 CSRP1 TMEM59 RGS14 PDCD1 CCDC47 SLC39A5 MCEMP1 TF CFLAR PKN1 DCDC2 GBP3 POLR2D TMEM71 TRIM40 CYP2E1 FUT1 CBX7 ANXA4 TACSTD2 DHX58 RSAD2 LIPH CNKSR1 MAB21L3 SEC14L2 APOL6 PBOV1 FERMT3 CCN5 USP7 BRD4 TSPAN16 KCNAB2 PKP4 TM4SF5
Column: supp_gkr685_nar-01129-x-2011-File011.xls-ST5_colon-Unnamed_1
Caption: Supplementary Data

Genes (187): LY96 CLEC3B RAET1L COL8A2 FILIP1 BHMT2 PDE7B CCL8 PAQR4 CASP2 MBNL1 MMD PYCARD AGA PLAAT4 CLEC10A CGAS RHOD FUT1 ZP3 WDR47 CDH5 RHEB FMOD GATAD2B DEPP1 FAP AKR1C3 H1-0 HLA-DPB1 KRT17 HROB TACSTD2 LCE3A RPL9 IL17RC SGCD ABLIM1 ZFP3 GDF5 FHIT SERPINA6 IFIT3 IGF1 C3orf62 PUM3 SEC14L2 ZNF541 OAS1 KCTD18 S100A6 TNFSF12 TSGA13 RNF2 KCNQ1 MYO16 WFDC1 PCDHA13 ASCL2 CD96 COL6A3 LGALS1 FBN3 SLPI LRRC17 BTNL9 ZFP37 SLC43A3 PHF13 MCEMP1 HNRNPF LYST SURF4 ITGBL1 SP100 SLA2 HTR2A MAB21L3 BRD4 SLC22A16 DDR2 PI15 FGF23 NDUFS5 EIF4E HPS3 GBP6 LTC4S MLC1 HCAR1 GIMAP4 MOS STAT5A NUP58 CNNM4 MPPED1 ZNF22 PIGC GDF3 PRAP1 LBP PON3 GDF15 SCO1 RIN2 TNFSF13B KRT72 WFDC3 ZDHHC1 TXNRD2 POLR2D IL1B CHI3L2 OASL CTSF ZNF560 COX7A1 BTN3A3 ATG12 SYN3 GBP3 CCK LY75 CIMAP1C ARAP1 APOL1 DHX58 SYT11 SYNC GRB2 FAM91A1 SPATS1 CATSPERT SCNN1D HSPA2 SNRPN RUNX1 FAIM2 TANK CAVIN2 PCDHGA12 GABRR1 HSPBP1 TJAP1 PSMD11 DCDC2 NHERF2 SPTLC3 TMPRSS6 SERPINI1 KLK10 VPS53 ANK1 TLR4 GBP1 LEMD3 CCDC125 HSPB6 SLCO2B1 NINJ2 TNFRSF1B IFI35 SSRP1 IZUMO2 FAM89A EDDM3B MRTFA PPP1CA LYPD5 REM1 TF ADIRF ZNF177 MGP GSTM5 TMEM204 SNX33 TSPAN16 GIMAP2 TM4SF1 MAP4K1 DSG1 RSAD2 IL18BP IL22RA1 CX3CL1 B3GALT2
Column: supp_gkr685_nar-01129-x-2011-File011.xls-ST5_bone-Unnamed_1
Caption: Supplementary Data

Genes (259): COL8A2 NAT8 KRT72 TSGA13 TXNRD2 MAB21L3 IGF1 MNS1 PUM3 SYNC APOL1 XAF1 TNFSF12 PGLYRP1 QTRT1 CLEC10A EXOC6 SLPI FBN3 TNFRSF14 THEMIS2 MARCO PYCARD CST6 CCL21 NHERF2 OASL FMO2 LYST GSTP1 HLA-DPB1 LAIR2 REM1 MAP4K1 ADIRF MGMT MMD CLEC2B RNF2 ABCA3 ASGR2 ANK1 ANGPTL2 C1orf52 FAM89A EDARADD SLC43A3 TF RHOD LY75 ARAP1 FILIP1 LTC4S ISG20 WDR47 NIBAN3 MBNL1 AOC3 PLAAT4 PHF13 SPATS1 STAT5A CIMAP1C LY96 LEMD3 IFIT3 LRRC17 CATSPERT ZNF22 CIITA SULT1A1 PKP1 FAM107A LPA SURF4 APOL6 RSAD2 ATG12 SP100 RIN2 PCDHGA12 GSTM5 WFDC1 TSPYL5 ZFP37 OAS2 FUT3 SIRPB2 CXCR2 DMBT1 PRX S100A6 MCEMP1 ZNF177 ICAM2 CGAS SLC23A1 CCL23 HTR5A SEMA6B C1QTNF3 CCK IL18BP ABCA6 TLR4 PDE7B CCL8 WFDC3 F2RL3 GJA5 ASCL2 ZNF540 HTR2A BTNL9 CASP2 GZMA CAVIN2 SEC14L4 KCNC1 GPR25 CCR6 RD3 SEC14L2 LAT2 KRT17 CPT1B GPC2 IL17RC HSPA2 FHIT CARD9 GATAD2B SGCD ABCG1 NNMT CYP2E1 SH2D2A CRYGD ZDHHC1 CHI3L2 GIMAP4 PAXX PKP4 KCNQ1 FAM167B KLHL6 CNNM4 MYO1F SLA2 C3orf62 ADTRP MOS RNASE2 PPP1CA GRB2 SLAMF1 MS4A7 NUP58 PSMD11 NOD2 MPG HCLS1 SYT11 GBP3 FAIM2 PON3 UCK1 LAIR1 GABRR1 FMOD KCNA1 GDF3 LTBR HSPBP1 TNFSF13B DCDC2 CCRL2 SEMA3B FAP MBD4 SSRP1 BRD4 PCDHA13 ABLIM1 GDF15 TMEM204 PRAP1 SLC19A1 ZFP3 SCAP LAX1 LGALS1 CBX7 ARHGDIB VPS53 CCL26 FCGR2A CASP6 RPL9 OAS1 MRTFA DEPP1 EMCN DHX58 CALHM2 SNN SLC52A3 TDRD5 CD200R1 CLEC3B HNRNPF TNFRSF1B SLC22A16 TJAP1 AOC2 CARD19 IFI35 TACSTD2 PIGC LYPD5 SLCO2B1 AGA EIF4E AKR1C3 HSD17B13 MX2 GBP1 ZNF560 SCNN1D CSRP1 ZNF541 TANK EMP1 KLK10 AVIL COX7A1 PAQR4 ZP3 KCTD18 CTSF BTN3A3 RHEB CYTL1 IZUMO2 HPS3 CCDC125 RAET1L TRPM2 CDH5 GIMAP2 CD96 FAHD1 SRD5A2 HSPB6 CX3CL1 ADGRE3 MGP PHKG1 DES
Column: supp_gkr685_nar-01129-x-2011-File011.xls-ST5_fat-Unnamed_1
Caption: Supplementary Data

Genes (322): GAS2L2 TSGA13 OAS2 MYOC ANK2 HEXIM1 HSPB3 TDRD5 POLR2D MAP4K1 LRFN3 CGAS FUT3 SEMA3B FAM78A PCDHGA12 PPP1CA TRIM63 KCTD18 KLHDC7B EPHX1 FBN3 LEP GATAD2B TRIM74 FBXL22 TCEA2 SP2 CDH5 AGT SERPINA3 TNFRSF1B GPC2 GIMAP4 DMPK PRUNE2 DCT MOS IL17RC AGA CST9L FHIT CASP2 ZP3 ZNF541 REM1 GSTM5 TMEM71 SLC43A3 CD248 TCIM USP7 IFIT3 CCDC185 SURF4 HOXD10 CBX7 PODXL2 HAS1 CPEB4 MPPED1 PLAAT4 CATSPERT IZUMO2 EIF4E CLEC10A USP54 GGT1 TANK SP100 GCNT4 DHX58 PUM3 TLR4 CRYGD HLA-DPB1 ASCL2 MCEMP1 ZFP37 ZFP3 PRAP1 PRSS16 LGALS1 SLC35B3 PIGC PAXX ABCA3 H1-0 VPS53 RDH5 HSPBP1 ABCC11 CSGALNACT1 RFLNA APOL1 TCL1A C1QTNF3 LYPD5 S100A6 EMP1 ITGBL1 TNFSF13B RNF2 AKR1C3 CYP4F11 MBNL1 DES TMEM109 MGP KRT72 SH2D3C LRRN3 CIDEC RSAD2 EXOC6 PDHX WFDC3 SULT1A1 HTR2A P2RX5 TM4SF5 BTNL9 CFB NCOR2 CSRP1 ANK1 HROB APOBEC4 SGCD GNAS C1orf52 ZNF107 LY75 TF SLC22A16 OASL COLEC11 RNF126 GTSF1L NLRP6 PAQR4 KCNQ1 FUT1 CALHM2 CASQ2 MNS1 PYCARD MMD NUP58 TNXB PKP4 CACNG1 CCDC47 EPX VNN1 RPL9 PRKAR2B GBP1 OAS1 APOA4 SSTR5 OBSCN PAQR6 OPCML SLC17A8 PLSCR4 KCNE4 APOL6 CLEC3B COX7A1 SNRPN NNMT OTOR RAET1L ZACN SLA2 GABRR1 CYTL1 ZDHHC1 GOT2 GRB2 B3GALT2 RPA3 QNG1 INHBC IL22RA1 CTNNAL1 TSPYL5 LEMD3 TACR2 CST6 DCDC2 SLC16A4 FAM89A SDS BTN3A3 CCK SCNN1D PFDN2 SCO1 MAB21L3 SNN KCNA1 SLCO2B1 SPTLC3 CPT1B ATG12 CHST13 SPATS1 TXNDC15 GBGT1 RHEB SYNPO BPIFB4 TSPAN8 FILIP1 AKR1C4 CRYAB SSRP1 MRTFA CAVIN2 KLHL40 FHL2 QTRT1 SYT11 MYH7 LYST FAP THEMIS2 TNFSF12 COL8A2 CX3CL1 BRD4 ZNF540 RTEL1 PDE7B DMP1 WFDC1 C3orf62 LY96 KLB MBD4 ZNF266 CTSF PKP1 TGFB1I1 CLEC2B DIO2 HAMP ANGPTL2 HSPA2 MAPK4 CRISP2 FMOD RHOT2 PHKG1 PHF13 CIITA ADIRF SLC52A3 MEOX1 ZNF177 IGF1 BHMT2 RLN2 CNNM4 FAIM2 CHI3L2 ESM1 HK3 LCE3A TP63 HJV SYNC UCN3 WDR47 FKBP1B SLC6A6 GDF15 FAM107A HPS3 DTL FRK CDK5R1 EDDM3B SEC14L2 MYOT S100A8 TMEM204 TMPRSS6 RAB4A ASB5 CCDC125 PCDHA13 GPR152 DEPP1 STAC3 CCL8 FGF1 IL1B SLC5A10 TTC3 HSPB6 EMC4 LRRC17 GDF5 HSD17B13 AOC3 ZNF560 SLC67A1 CHST3 PSMD11 TJAP1 MIA2 IL32 ARAP1 TXNRD2 APOE MYO1F PARVG UCK1 GPR25
Column: supp_gkr685_nar-01129-x-2011-File011.xls-ST5_muscle-Unnamed_1
Caption: Supplementary Data

Genes (177): SLC52A3 CD200R1 DEPP1 RDH5 PLPP3 FMOD TM4SF4 ABCA3 SIRPB2 CYP8B1 GPC2 CX3CL1 AKR7L TCL1A TF EDDM3B TNFRSF14 RPL9 FAHD1 HSPB6 ARAP1 SGCD BTNL9 SURF4 IL18BP SEC14L4 LTF SNRPN EPHX1 KLK10 POLR2D KCNQ1 ZFP37 LGALS1 BTN3A3 HSPA2 VPS33A CIMAP1C CALHM2 LEMD3 KCNE4 TP53TG3 MTHFR PRAP1 AGXT2 SCO1 ABCG1 UCK1 SULT1A1 RAET1L SP100 CSRP1 GBP1 MRTFA ORM1 APOL1 VPS53 SLC22A12 LYPD5 ISG20 DAO PUM3 TDRD5 PKP1 ZP3 TXNRD2 KCNA1 ZNF22 IZUMO2 SLPI CCR6 PPP1CA ITIH3 C3orf62 SYT11 REM1 MOS NAT8 PF4 CST6 ZNF511 ITIH4 EIF4E S100A6 CLEC2B GBP4 SEC14L2 HNRNPF HLA-DPB1 PRODH2 TLR4 LCE3A ZNF540 PLAAT4 GIMAP2 TNFRSF1B FCMR MCEMP1 RNASE3 CORO6 PKP4 HLA-DRA NUP58 XBP1 WFDC1 AQP9 ZNF541 SLC43A3 RNF2 SLC22A16 SEMA3B DTL PON3 ASGR2 WFDC11 ZDHHC1 DES CTSF ZNF560 OAS1 LBP NHERF2 TNFSF13B TACSTD2 HPN COL8A2 CFLAR NR1H4 OASL PSTK AGA HSPBP1 CSGALNACT1 KYNU QNG1 ZNF177 HPS3 KRT72 MNS1 FHIT VNN1 MGMT GDF15 KCTD18 RHEB GBP3 PSMD11 NIBAN3 ZFP3 KLB CHST13 H1-0 OAS2 CLEC3B UNC93A CCK DHX58 SLC25A11 RSAD2 LYST SSRP1 SLC23A1 CNNM4 PIGC TM4SF5 ANKRD40CL CYP2E1 NR3C1 TJAP1 DCDC2 PCDHGA12 IFI35 PAQR7 IFIT3 ADIRF CCDC125 SLC5A1
Column: supp_gkr685_nar-01129-x-2011-File011.xls-ST5_liver-Unnamed_1
Caption: Supplementary Data

Genes (167): C3orf62 SSTR5 PLPP3 BTN3A3 RHOD SLCO2B1 CSRP1 FAHD1 MCEMP1 TNFSF12 GGT1 ABCA3 MLC1 HSPA2 EMP1 HOXD10 CA6 ADORA2A TSPYL5 CSGALNACT1 PCK1 DEPP1 TF ZNF177 LAT2 WFDC13 CIMAP1C ZP3 PRAP1 PCDHA13 ASCL2 TRIM74 LCN12 ZNF540 SLC6A11 LCN2 KCNE4 PABPC1 GDF15 FMOD SLA2 SELPLG TSPAN16 FAM107A LEMD3 CNNM4 LAIR2 CLEC3B UTS2R PCDHGA12 LCE3A PLAAT4 S100A6 DMPK NLRP6 PHKG1 ANK2 KCNAB2 NHERF2 FCMR KCNA1 ZNF560 HCAR1 SEC14L2 TLR4 MAP4K1 SPATS1 REM1 VPS53 EDDM3B H1-0 BRD4 FUT3 FBN3 PSTK SEMA4A RSAD2 CALHM2 ISLR ZDHHC1 KRT78 LCN6 RIPOR3 PRR15L IL17RC GRB2 SYT11 RORC MBD4 CHI3L2 TXNRD2 ORM1 LRRN3 TIMP3 ADIRF SPTLC3 HSPB6 FAM89A SEC14L4 TG PF4 ZFP3 CAVIN2 FSHB NAT8 HSPBP1 RAET1L MAB21L3 PSTPIP1 GBP6 KCNQ1 INHBC DCDC2 ADORA3 PON3 SCO1 LYST RHEB GSTP1 SP100 FGF1 CCDC185 TCL1A LEP PIGC CCDC125 FILIP1 SGCD IL22RA1 LPA GSTM5 PHACTR2 SEMA3B NR4A1 DES PPP1CA MOS CTSF SELP FAT2 KRT6A OASL WFDC1 EMCN EPHX1 SNRPN PTGES GLP2R CCK CYP2E1 ICAM2 SULT1A1 KCTD18 TDRD5 ARAP1 HKDC1 EIF4E C1orf52 LYPD5 GBP3 CYTL1 COL8A2 GPC2 CRYGD SLC22A16 TNFSF13B TM4SF4
Column: supp_gkr685_nar-01129-x-2011-File011.xls-ST5_thyroid-Unnamed_1
Caption: Supplementary Data

Genes (178): CTSF RSAD2 CPEB4 PRG2 RIN2 PRKAR2B HTR2A KBTBD4 KCTD18 ASCL2 LEMD3 NCOR2 FAM107A LGALS1 KCNQ1 NDST4 KRT72 PSTK MMD FHIT CD96 RFLNA DCDC2 B3GALT2 RAET1L CAB39L CCK DLG2 IZUMO2 SSTR5 GOT2 MAP4K1 VXN CNNM4 CSRP1 VPS53 CBX7 HOXD10 WFDC1 SLC19A1 GRIP1 ABCA3 ADIRF HSPB6 SEC14L2 ZDHHC1 WDR47 CLEC3B TUBA1A SPTLC3 SSRP1 MTURN ANTKMT RHOT2 ZP3 SNCG EIF4E SERPINI1 SLC52A2 QNG1 SYT11 TF KCNE4 SGCD ST6GALNAC4 DHX58 SPMIP8 OPCML TSPYL5 LTF NINJ2 RPS6KA2 TNFSF12 HLA-DPB1 NOL10 S100A6 MLC1 COL8A2 RTP1 ANK2 BRD4 FKBP1B IFIT3 ARAP1 C1QTNF3 GSTM5 RIT2 ZNF177 LY75 PHF13 HSPBP1 GDF5 APC2 CYTL1 PHKG1 GPC2 MYO1F TACSTD2 PKP4 TDRD5 LRRN3 UCK1 SMPD3 SULT1A1 CCDC125 CALHM2 KCNC1 SURF4 ZNF107 RUFY3 ZNF560 ZFP3 SLC22A16 CPT1B TMEM109 SPATS1 FBXW10 MPPED1 NCALD FAHD1 OASL XPNPEP1 RLN2 GIMAP2 C1orf52 SLC67A1 C3orf62 LYST CST6 HDAC11 GPR21 MRTFA ABCC11 TXNRD2 NPDC1 ZNF540 RHEB MYT1 IGF1 GATAD2B LEP BTN3A3 REM1 HROB KCNA1 ATG12 ZFP37 HPS3 PUM3 FAIM2 MOS MNS1 H1-1 NLRP6 SEMA3B NUP58 NHERF2 CRISP2 CASP2 GPR25 GRB2 CIMAP1C PIGC TTC3 RAB4A FGF1 CX3CL1 DES ZSCAN1 CRYGD HSPA2 GAST STMN4 SNN PLPP7 LYPD5 PLAAT4 MYO16
Column: supp_gkr685_nar-01129-x-2011-File011.xls-ST5_brain-Unnamed_1
Caption: Supplementary Data

Genes (428): TREML1 CYBC1 ZNF22 BTNL9 TDRD5 NLRP12 EGFL7 IGF1 IL27 ZNF177 HSPBP1 PARVG TBC1D10C CD101 GCSAML TF GABRR1 U2AF1L4 TMC6 CD93 CYTIP ATP10A KLRG1 SYT11 FAIM2 BST2 LAT2 C16orf54 LY75 PIK3CD LAIR1 ARHGAP15 ABCC1 PSMB8 GRAP2 APOL6 CBFA2T3 FCER1G HCLS1 PRTN3 FFAR2 ASCL2 PSD4 CD72 WFDC3 DMBT1 GMFG CYTL1 AQP9 ABCA3 CPM CEBPE RD3 CD53 PGLYRP1 CHI3L2 GSTM5 TMC8 MARCHF1 LCE3A TNFSF4 ZNF540 HLA-DPB1 SH3TC1 NCF1 TCP11 MX2 TNFSF13B NDUFAF2 C14orf93 SIRPB2 HK2 S1PR4 BTN3A3 PECAM1 NLRP3 CGAS PLEK BATF C3orf62 TAGAP SULT1A1 GPR21 SPN CYP2E1 AFF3 CXCR2 BBLN OAS2 PTPN22 CLEC4E PCDHB16 TRIM15 DOK2 KCNQ1 BRD4 OSCAR RNASE2 OAS1 PON3 DOK3 SSRP1 ITGB2 FUT3 GPC2 TACSTD2 CLIC1 KCNK17 AOAH SLC16A8 GCSAM TLR4 S100A8 CD300LF CHRNA6 KCNE1 ZNF511 TRIM40 PCDHA13 CD200R1 SOD3 PITPNM2 SP140 POLR2D IL21R CNNM4 KRT72 IL1B DRC7 TNFSF8 LEMD3 MS4A3 P2RY14 CCRL2 CDH5 PLAAT4 SLCO4A1 VNN1 LTC4S SP100 TRAF1 SLC45A1 MGAT1 DYRK4 DES TLR9 RASIP1 SCO1 MPIG6B MLC1 GDF3 RALGDS RGS14 RAET1L OSM AGXT CORO6 NUP58 CARD8 GBP3 TRPM2 CCK PDE7B XBP1 GJA5 VPS53 SLCO2B1 FAR2 ZP3 KLK10 NAT8 S100A9 CALHM2 FCGR1A RSAD2 ARID3A NFE2 CIITA SYNC CCL1 GPR25 TIPE2 TSPAN16 EVL CIMAP1C GBP6 ALOX5AP MRTFA VNN2 GSTA3 TCL1A GIMAP2 SPI1 ELOVL3 ADA CSRP1 LST1 LYPD5 SH2D3C TMEM59 S100A4 FAM78A CRYGD SFTPD S100A10 HPS3 CD84 EMP1 ICAM3 ELANE CTSF BIN2 LPXN LTF NOD2 PPP1CA ACSM1 SLA2 FCGR2B PCDHGA12 LAIR2 ADTRP FOLR3 HNRNPF MBNL1 HPN LMO2 DENND2D IZUMO2 IL12RB2 IFIT3 CRYBB1 TMEM204 CD22 DCDC2 GPR84 ADIRF IL17RE ICAM2 C5AR2 NR3C1 LILRA1 REM1 MAP3K14 EIF4E SPATS1 SIRPB1 ROBO4 PAXX SCNN1D FGD2 PIK3CG CPA3 SLC25A11 STAB1 LCP1 GZMA OASL CD28 LSP1 GAMT TSGA13 CAVIN2 GPR132 F2RL3 SLA ADGRE3 P2RY11 GPR55 ZFP3 MPO ASGR2 FAM89A DEGS1 CSTA CCR6 GHDC PTPRCAP KCNA1 LIMS1 TRAF3IP3 POR SLAMF1 SLAMF7 RUNX1 MRGPRX3 CD37 CST6 SLC67A1 SURF4 PAQR4 NCF4 STAT5A RNASE3 FCMR SLC19A1 ZNF560 RLN2 PTPN7 COL8A2 SLC43A3 CTSG RHEB DHX58 MFNG CLEC3B PUM3 KCNAB2 NCF2 PKP1 SH2D2A FCGR2A ABCG1 PYCARD S100A6 LCP2 AIM2 DAPP1 ADGRG3 SLC22A16 WDR47 FUT7 ARHGDIB IGLL1 RPL9 FAHD1 CD48 ZNF541 BRCA2 MCEMP1 VSTM1 C1QTNF3 PSTPIP1 KLHL6 WFDC1 HLA-DMA LAT ADGRG5 CLEC5A NIBAN3 CST7 CARD9 FHIT CCL23 ARHGAP25 TNFRSF14 TBATA LAPTM5 CD69 AOC2 HSPB6 APOL1 GATAD2B P2RX1 CTSW ITGAL TNF DGKA SNN SELPLG CD79B WIPF1 SLPI ZDHHC1 RNF2 MARCO MS4A7 SDS MS4A4A HLA-DRA EMCN CSGALNACT1 SPATC1 EDARADD CD96 FOXI1 ITGAM PNOC PDHX CHRNE GPX2 NCKAP1L CASP8 PCED1B CCDC185 SEC14L4 KCTD18 SNX20 IL18BP DEPP1 SEPTIN1 MS4A6A ARAP1 CSF3R VAV1 MOS TXNRD2 DOCK8 AKR1C3 TLR1 UNC93A FMOD TNFRSF1B TREML2 SEMA3B TSPYL5 CD6 MRGPRX2 CD33 FERMT3 CCDC125 MAP4K1 ANK1 TSPAN32 HSPA2 JAML TYROBP TCN1 SLC17A8 GBP4 RFFL PRX ECRG4 SEMA6B GNA15 KRT17 SLC52A3 VHL
Column: supp_gkr685_nar-01129-x-2011-File011.xls-ST5_blood-Unnamed_1
Caption: Supplementary Data

Genes (13): EHF TRIM69 CNKSR1 ISG20L2 ST6GALNAC1 ACKR1 NEURL3 MUC5B TMPRSS15 CCN5 FCGBP GARRE1 PBOV1
Column: supp_gkr685_nar-01129-x-2011-File011.xls-ST6_colon-Unnamed_1
Caption: Supplementary Data

Genes (7): DDR2 SERPINA6 SYN3 FAM91A1 DSG1 PI15 NDUFS5
Column: supp_gkr685_nar-01129-x-2011-File011.xls-ST6_bone-Unnamed_1
Caption: Supplementary Data

Genes (7): MPG FAM107A FAM167B CASP6 FMO2 CCL21 CCL26
Column: supp_gkr685_nar-01129-x-2011-File011.xls-ST6_fat-Unnamed_1
Caption: Supplementary Data

Genes (42): PRUNE2 RPA3 AKR1C4 CACNG1 SLC6A6 HEXIM1 TRIM63 FHL2 DMP1 ASB5 GCNT4 OTOR CDK5R1 PODXL2 MYOT P2RX5 HSPB3 TXNDC15 GPR152 PAQR6 APOA4 TACR2 MYH7 STAC3 GBGT1 HAS1 DCT TGFB1I1 EXOC6 MAPK4 MYOC CRYAB MEOX1 EPX GTSF1L HK3 USP54 DIO2 HJV BPIFB4 GNAS OBSCN
Column: supp_gkr685_nar-01129-x-2011-File011.xls-ST6_muscle-Unnamed_1
Caption: Supplementary Data

Genes (8): AGXT2 ITIH4 ITIH3 TP53TG3 KYNU DAO CYP8B1 NR1H4
Column: supp_gkr685_nar-01129-x-2011-File011.xls-ST6_liver-Unnamed_1
Caption: Supplementary Data

Genes (24): TG FSHB RIPOR3 NR4A1 FAT2 ADORA3 GSTM5 ISLR UTS2R SELP PHACTR2 LCN2 SLC6A11 RORC ADORA2A HKDC1 SEMA4A GLP2R CA6 LCN12 WFDC13 KRT78 PRR15L ICAM2
Column: supp_gkr685_nar-01129-x-2011-File011.xls-ST6_thyroid-Unnamed_1
Caption: Supplementary Data

Genes (18): NPDC1 GRIP1 MTURN GAST RUFY3 SLC52A2 ZSCAN1 FBXW10 NDST4 STMN4 DLG2 RIT2 HDAC11 APC2 MYT1 TUBA1A SMPD3 RTP1
Column: supp_gkr685_nar-01129-x-2011-File011.xls-ST6_brain-Unnamed_1
Caption: Supplementary Data

Genes (172): TCN1 SPATC1 BRCA2 LSP1 RASIP1 TREML1 PIK3CG CD22 AFF3 NCF4 GRAP2 PRTN3 CBFA2T3 VSTM1 CD84 FCER1G IL12RB2 PSD4 KLRG1 RFFL NCF2 ADGRE3 SH2D3C TRAF3IP3 EVL CHRNE CD33 C5AR2 ALOX5AP CD79B MARCHF1 KCNE1 CHRNA6 SNX20 CTSG GHDC CTSW CD28 SH3TC1 NCKAP1L CPM TYROBP TBC1D10C OSM TIPE2 ELOVL3 CIITA RNASE3 VAV1 KCNK17 FUT7 SPN LAT CLEC5A WFDC1 C16orf54 HPN SIRPB1 IGLL1 TMC6 CLEC4E DENND2D PCED1B VHL PTPN22 NFE2 SOD3 PLEK SELPLG ITGB2 NLRP12 FOLR3 LPXN NCF1 TBATA U2AF1L4 CST7 FFAR2 TSPAN32 SLAMF7 MPIG6B PTPN7 KLHL6 ARHGAP15 POR TMC8 ARID3A PITPNM2 ADGRG5 CD48 PECAM1 MRGPRX3 FOXI1 SP140 BIN2 CD6 TLR1 TNFSF8 TLR9 S100A9 P2RX1 CSTA LST1 MRGPRX2 GPR55 FAR2 MGAT1 P2RY14 TREML2 SLA GCSAML MAP3K14 DOK2 ARHGAP25 SLC45A1 FCGR2B TCP11 CD300LF MS4A3 FGD2 VNN1 LMO2 CD69 MS4A6A CRYBB1 STAB1 PTPRCAP DRC7 LCP1 CD37 S1PR4 PNOC CYTIP CASP8 GPX2 FCGR1A GPR132 ITGAM ICAM3 IL27 CSF3R CD53 NDUFAF2 RNASE2 GSTA3 GAMT DYRK4 CD93 NLRP3 SPI1 PIK3CD HK2 DAPP1 CARD8 ADGRG3 ECRG4 PSMB8 MPO DOK3 TRAF1 TRIM40 IL1B GMFG IL17RE WIPF1 S100A4 DOCK8 BBLN DEGS1 SLC16A8 PARVG CEBPE
Column: supp_gkr685_nar-01129-x-2011-File011.xls-ST6_blood-Unnamed_1
Caption: Supplementary Data

Genes (186): TPTE TJAP1 KLK10 DEFB105A CSF2 SLC12A1 KLF1 LYST LPA RFPL3 PLCZ1 RHO CST6 FSHB GPR15 TIGIT GHRH RHEB DEFB1 CLEC10A PUM3 DOK3 MAP4K1 UBASH3A GNLY RNF217 TM4SF4 RGPD5 POR LAX1 DRC7 DSG4 GUCY1A1 CCDC185 MTCL2 ZNF540 XDH TAAR5 ELOVL3 BPIFB3 SLC5A8 SPTBN2 APOBEC3H STAB1 CCL20 DCUN1D1 TLR1 AVP GALNTL5 CYP1A2 TMEM59 IFNGR2 PAX4 TRIM69 CASP8 ARPP21 VTCN1 PBOV1 CNGA3 DNTT SLC25A11 ATP6V0D2 LIME1 SPINK5 CARD19 TM4SF5 MGMT AOC2 IL37 EPN3 ECRG4 SLPI PARVG CRHBP TAL2 NFE2 PRSS50 LILRA4 CHML IGLL1 CYP2D6 CIB3 UBE4A LYZL2 GBP1 KRT31 ATP4A AIF1 MARCHF1 TCL1A UBD PPEF2 MS4A1 REG3G HLA-DMA IFNG APBA2 H2BC12L RB1 BRD4 BPIFA1 COL9A1 EGFL7 MT4 CLEC4C CYTL1 IRF7 CD80 LSP1 CTSF SERPINI1 SERPINA10 SGCD EPHX1 FYB1 NAT8 EVL TNFRSF13B HIVEP2 GABRA5 PLCB2 TYROBP SPAG11B AKR7L FCRL3 SEMG2 CASP6 RFLNA IFNA8 FGD2 FCN1 HGFAC COLEC11 CASP2 KRTAP15-1 SPATS1 BCL2 AQP7 KRT78 SLC36A2 LIMD1 GLP2R PRAP1 CACNG5 LMTK1 PRSS55 EBI3 PMP2 NEK3 ST6GALNAC1 PRSS1 PAXX STAT5A REG1B SERPINA4 ZNF541 CD300E METAP1 OSBPL5 LBP GP2 HSD17B13 SLC67A1 APOL6 BRDT OPCML CCL3L1 GAS2L2 GSTM5 AFF3 TFR2 ISG20L2 PDYN ZNF683 KCNQ1 TSSK1B PGC OR12D2 ENTPD4 CCRL2 CGREF1 SURF2 APOA4 KRTAP4-4 S100P REG3A
Column: supp_gkr685_nar-01129-x-2011-File015.xls-ST12-Unnamed_1
Caption: Supplementary Data

Genes (283): PLD4 SPN PXYLP1 FCGR2A DMBT1 PLEK PHACTR2 TMEM204 ADIRF FAHD1 GPR132 ATP10A F2RL3 EMCN NLRP3 MS4A1 LAIR2 SH3TC1 IL18BP S100A4 CD33 C3orf62 IL1B HK2 LTB4R MPG TBC1D10C PRX CYTIP GIMAP2 TF PCDHGA12 DOCK8 CD86 CIDEB CIMAP1C CGAS AOAH CLEC2B BST2 LCP2 CHI3L2 GBP3 IL17RE SIGLEC9 LCE3A PCDHA13 CBFA2T3 ZBED2 CLEC4A KCNA1 PITPNM2 MOS CIB3 GPR25 ADTRP OGFR VSTM1 FCGR1A ITGB2 DOK2 TRPM2 UNC93A PPP1CA SYCP1 TREML2 LAPTM5 WFDC3 TCL1A XBP1 CD93 MBNL1 CD79B PDE7B CD52 TBATA LAIR1 PNOC AFF3 ZFP3 APOC2 FUT3 STAT5A CD3E CD48 CIITA NIBAN3 MCEMP1 SH2D3C LSP1 FERMT3 FAM78A IZUMO2 SPI1 BATF CYBC1 OASL TSPAN32 CDSN SELPLG TMC8 FFAR2 SIRPB1 HTR3D SLAMF1 TNFRSF14 VNN2 FHIT GPR21 MRGPRX2 SPTLC3 RFFL MX2 PIK3CG PSD4 RALGDS P2RY11 DEPP1 MS4A7 ZFP37 S100A6 VNN1 EVL TMEM71 KCNQ1 RNF186 CD5 KCNAB2 OSM S1PR4 PECAM1 GZMA CCL26 TLR4 CD6 FCGBP FCER1G LEP TRAF3IP3 MPIG6B PTPN22 PTPN7 UTS2R RSAD2 LTC4S NCKAP1L H1-0 FAM89A RHEB IGF2 CHRNA6 TNFSF13B ARHGAP15 LILRA1 HNRNPF PDE1A MLC1 VAV1 ARHGAP25 EDARADD IGLL1 PGLYRP1 ASGR2 SNX20 MFNG CD37 GNA15 OAS2 CD28 PSMB8 BTN3A3 CDH5 GBP4 CPA3 NLRP12 EIF4E SH2D2A TCN1 RASIP1 KLHL6 CD72 SLA ADGRG3 GPR171 RAB5IF GAMT SLA2 SPATC1 MS4A4A TNNI3 PON3 DGKA ARAP1 HLA-DRA MGAT1 ARHGDIB SIRPB2 LCP1 CXCR2 LTF KRT72 CD300C STAB1 SEPTIN1 BIN2 CLDN15 TFR2 RNASE2 OR2B6 PIK3CD SULT1A1 TYROBP TIPE2 TRIM74 RGS14 APOL1 PSTPIP1 TCP11 WFDC1 CD101 TDRD5 GMFG ITGAL MYL4 CARD9 DELE1 NTF3 GCSAML RGS1 ADGRE3 CALHM2 SPATS1 EVI2B TRIM40 PKP1 BTNL9 FOXI1 PLAAT4 P2RX1 SLC67A1 CRYGD QRFP ZNF560 LAT2 SP100 FCGR3B PARVG CTSF DHX58 DNASE1L3 WIPF1 P2RY13 DES TNFSF4 KLHDC7B HSPA2 PCED1B ANK1 CSRP1 CHML C16orf54 CD53 CAVIN2 TNF HPN TLR9 RUNX1 LGALS7 SEC14L4 CARD8 ZNF22 CD84 CORO6 TAGAP ANGPT4 CEBPE CST7 KLHL40 ABCG1 U2AF1L4 GJA5 TNFRSF1B LAT
Column: supp_gkr685_nar-01129-x-2011-File015.xls-ST13-Unnamed_1
Caption: Supplementary Data

Paper: PMC3245917 (part 2 of 2)
